Paper: PMC8739467
Source: Rummagene, which extracts columns of genes from supplementary tables. Genes are given as human symbols even where the study used another organism, and not in the table's order.

Column: mmc2.xlsx-EMT-score_associated_genes-HALLMARK_EPITHELIAL_MESENCHYMAL_TRANSITION
Genes (200): ABI3BP ACTA2 ADAM12 ANPEP APLP1 AREG BASP1 BDNF BGN BMP1 CADM1 CALD1 CALU CAP2 CAPG CCN1 CCN2 CD44 CD59 CDH11 CDH2 CDH6 COL11A1 COL12A1 COL16A1 COL1A1 COL1A2 COL3A1 COL4A1 COL4A2 COL5A1 COL5A2 COL5A3 COL6A2 COL6A3 COL7A1 COL8A2 COLGALT1 COMP COPA CRLF1 CTHRC1 CXCL1 CXCL12 CXCL6 CXCL8 DAB2 DCN DKK1 DPYSL3 DST ECM1 ECM2 EDIL3 EFEMP2 ELN EMP3 ENO2 FAP FAS FBLN1 FBLN2 FBLN5 FBN1 FBN2 FERMT2 FGF2 FLNA FMOD FN1 FOXC2 FSTL1 FSTL3 FUCA1 FZD8 GADD45A GADD45B GAS1 GEM GJA1 GLIPR1 GPC1 GPX7 GREM1 HTRA1 ID2 IGFBP2 IGFBP3 IGFBP4 IL15 IL32 IL6 INHBA ITGA2 ITGA5 ITGAV ITGB1 ITGB3 ITGB5 JUN LAMA1 LAMA2 LAMA3 LAMC1 LAMC2 LGALS1 LOX LOXL1 LOXL2 LRP1 LRRC15 LUM MAGEE1 MATN2 MATN3 MCM7 MEST MFAP5 MGP MMP1 MMP14 MMP2 MMP3 MSX1 MXRA5 MYL9 MYLK NID2 NNMT NOTCH2 NT5E NTM OXTR P3H1 PCOLCE PCOLCE2 PDGFRB PDLIM4 PFN2 PLAUR PLOD1 PLOD2 PLOD3 PMEPA1 PMP22 POSTN PPIB PRRX1 PRSS2 PTHLH PTX3 PVR QSOX1 RGS4 RHOB SAT1 SCG2 SDC1 SDC4 SERPINE1 SERPINE2 SERPINH1 SFRP1 SFRP4 SGCB SGCD SGCG SLC6A8 SLIT2 SLIT3 SNAI2 SNTB1 SPARC SPOCK1 SPP1 TAGLN TFPI2 TGFB1 TGFBI TGFBR3 TGM2 THBS1 THBS2 THY1 TIMP1 TIMP3 TNC TNFAIP3 TNFRSF11B TNFRSF12A TPM1 TPM2 TPM4 VCAM1 VCAN VEGFA VEGFC VIM WIPF1 WNT5A
